Paper: PMC3714744
Gene lists read by software from the paper's tables and supplementary files (Rummagene). Names were converted to human gene symbols, whatever the organism studied; row order is not kept.

Column: v1.xml-Table1-Alias
Genes (50): ATAD5, ATXN10, BAZ1B, CHAF1A, CHAF1B, DNAJA1, DNMT1, EHMT2, EXO1, FEN1, GINS3, GTF2I, LIG1, MCM2, MCM3, MCM4, MCM5, MCM6, MCM7, MRE11, MSH2, MSH3, MSH6, PCNA, POLA1, POLD1, POLD3, POLE, PPM1E, PRIM2, RAD50, RFC1, RFC2, RFC3, RFC4, RFC5, RNASEH2B, RPA1, RPA2, RPL11, RPLP1, SMARCA1, SMARCA5, SSRP1, SUPT16H, TCEA1, UHRF1, WDHD1, WIZ, ZNF24

Column: v1.xml-Table_2-Alias
Genes (25): BANF1, CENPV, DMD, EEF1E1, H1-0, H1-4, HDGFL2, HELLS, HMGA1, HMGA2, HMGB2, HP1BP3, KPRP, LMNB1, MDC1, NPM3, NUCKS1, RPL13, RPL15, RPL17, RPL18, RPL29, RPL30, SNRPA1, ZNF22
